Paper: PMC3446258
Source: Rummagene, which extracts columns of genes from supplementary tables. Genes are given as human symbols even where the study used another organism, and not in the table's order.

Column: gm329.nxml--Local_gene
Caption: of associations between monogenetically determined metabolic traits and their causative gene variants (see Table **1**)  Human gene-metabolite associations identified by mQTL/mGWASPYROXD2 (C10orf33)ALMS1, NAT8, TPRKB, DUSP11AGXT2WDR66, HPDPLEKPARK2ANKRD30AFADS1LIPCSLC16A9NAT8OPLAHCYP3A4SLC2A9CPS1LACTBSLC22A1ACEPHGDHNT5EPRODHHPS5KLKB1GLS2SLC22A4ETFDH
Genes (24): ACE, AGXT2, ANKRD30A, CPS1, CYP3A4, ETFDH, FADS1, GLS2, HPS5, KLKB1, LACTB, LIPC, NAT8, NT5E, OPLAH, PHGDH, PLEK, PRKN, PRODH, PYROXD2, SLC16A9, SLC22A1, SLC22A4, SLC2A9
